Paper: PMC9360495
Source: Rummagene, which extracts columns of genes from supplementary tables. Genes are given as human symbols even where the study used another organism, and not in the table's order.

Column: Table_2.xlsx-Sheet1-The_AAGs_with_differential_and_highly_expressed_in_KIRC
Caption: tumor samples relative to normal samples were determined (p < 0.05, logFC > 1) (**Supplementary Table S2**)  Click here for additional data file
Genes (14): CCND2, COL3A1, COL5A2, FSTL1, JAG2, MSX1, NRP1, PF4, PGLYRP1, POSTN, PRG2, TIMP1, VCAN, VEGFA

Column: Table_1.xlsx-Sheet1-36_recognized_angiogenesis-associated_genes
Caption: In total, 36 AAGs were obtained from the MSigDB Team (Hallmark Gene set) (20) (**Supplementary Table S1**)  Click here for additional data file
Genes (36): APOH, APP, CCND2, COL3A1, COL5A2, CXCL6, FGFR1, FSTL1, ITGAV, JAG1, JAG2, KCNJ8, LPL, LRPAP1, LUM, MSX1, NRP1, OLR1, PDGFA, PF4, PGLYRP1, POSTN, PRG2, PTK2, S100A4, SERPINA5, SLCO2A1, SPP1, STC1, THBD, TIMP1, TNFRSF21, VAV2, VCAN, VEGFA, VTN
